Gene lists read by software from the paper's tables and supplementary files (Rummagene). Names were converted to human gene symbols, whatever the organism studied; row order is not kept.

Genes (2410): A4GALT, AASDH, AASS, ABCB8, ABCB9, ABCC1, ABCC12, ABCC2, ABCF3, ABHD11, ABHD4, ABI2, ABLIM3, ACADS, ACADSB, ACAP3, ACAT2, ACBD4, ACOT1, ACP2, ACP6, ACSF2, ACSL6, ACSS3, ACTG1, ACTR10, ACTR1B, ADAM11, ADAM15, ADAM28, ADAM33, ADAMTS1, ADAMTS16, ADAMTS2, ADAT2, ADD2, ADD3, ADGRA3, ADGRB1, ADGRB2, ADGRB3, ADGRE1, ADGRG1, ADGRG2, ADGRL1, ADGRV1, ADH1B, ADHFE1, ADIPOR2, ADM, ADNP2, ADORA3, ADPRH, ADRA1B, ADRA1D, ADRA2A, ADTRP, AEBP1, AEBP2, AGBL1, AGBL3, AGBL4, AGK, AGTR1, AGTRAP, AHCTF1, AHNAK, AHSA1, AIG1, AJUBA, AK4, AKAP12, AKR1A1, AKR1C1, AKR1C2, AKR1C3, ALDH1L1, ALDH2, ALDH3A2, ALDH7A1, ALDOA, ALDOC, ALOX12B, ALOX5AP, AMY2A, ANAPC16, ANGPT1, ANGPT2, ANGPTL4, ANK2, ANKRD10, ANKRD20A1, ANKRD22, ANKRD36B, ANKRD49, ANKRD66, ANKRD9, ANKS3, ANTKMT, ANXA5, ANXA6, AP1B1, AP2A1, AP2M1, AP3D1, AP4B1, AP5S1, APBB3, APC2, APCDD1, APEH, APLNR, APOBEC3A, APOBEC3C, APOD, APOL1, APOL2, APOLD1, AQP1, AQP4, ARFGAP2, ARHGAP20, ARHGAP32, ARHGAP33, ARHGAP44, ARHGAP5, ARHGDIG, ARHGEF10, ARHGEF26, ARHGEF3, ARHGEF40, ARID5B, ARK2C, ARL16, ARL4A, ARL4C, ARL4D, ARMC12, ARMC2, ARMCX3, ARPP19, ARRDC1, ARRDC3, ASCL1, ASIC1, ASL, ASPH, ASPNAT, ASPSCR1, ASTL, ASTN1, ATAD3B, ATAD3C, ATF4, ATG14, ATG9A, ATOH8, ATP13A2, ATP1A1, ATP1A2, ATP1A3, ATP1B1, ATP1B3, ATP2A2, ATP2B2, ATP2B3, ATP5F1C, ATP5IF1, ATP5MC3, ATP5PD, ATP6AP1, ATP6V0D1, ATP6V0E1, ATP6V0E2, ATP6V1A, ATP6V1E1, ATP6V1G2, ATP9B, ATR, ATXN10, ATXN7L3, AUP1, AXL, AZGP1, B2M, B3GNT5, B4GALNT4, B4GALT1, B9D1, BABAM2, BAG3, BAIAP2, BANF1, BANP, BARX1, BAZ2B, BBS4, BBX, BCAN, BCAR3, BCKDK, BCL2, BCL6, BCL6B, BDH1, BDH2, BEX1, BEX2, BEX3, BEX4, BEX5, BHLHE41, BICDL2, BIN1, BLNK, BLVRA, BMI1, BMP6, BMPER, BNC2, BNIP3, BPHL, BRI3, BRI3BP, BRINP1, BSN, BST2, BTBD17, BTG1, C10orf105, C11orf87, C11orf96, C14orf132, C15orf61, C16orf89, C19orf33, C19orf38, C1QA, C1QB, C1QC, C1QL3, C1orf54, C2CD2, C2orf72, C3, C3AR1, C4A, C4B, C6orf141, C6orf62, C7, C9orf152, CA10, CA2, CABP1, CACNA1A, CACNA1B, CACNA1H, CACNA1S, CACNA2D2, CACNA2D3, CACNB1, CACNG2, CADPS, CALB1, CALCOCO2, CALHM1, CALM1, CALM3, CALR, CALY, CAMK2N1, CAMK4, CAMKK2, CAMKMT, CAPN2, CARD19, CARD6, CARF, CARMIL1, CARMIL3, CARNS1, CASP4, CASS4, CAT, CATSPER2, CAVIN2, CBARP, CBR1, CCAR2, CCDC117, CCDC136, CCDC184, CCDC188, CCDC50, CCDC57, CCDC78, CCDC85A, CCDC87, CCK, CCKBR, CCL2, CCN2, CCNA1, CCND2, CCND3, CCNH, CCNL2, CCNO, CCR1, CCR2, CCR5, CCR9, CCS, CCSER2, CCZ1, CD14, CD163, CD164, CD37, CD4, CD44, CD47, CD59, CD74, CD83, CD86, CD93, CD99, CDA, CDC14A, CDC16, CDC26, CDC42BPG, CDC42EP4, CDC42SE2, CDCA5, CDH12, CDH13, CDH22, CDH8, CDK2, CDK2AP2, CDK5R1, CDK9, CDKN1A, CDKN1B, CDKN2AIP, CDKN2C, CEBPB, CELSR1, CENPC, CEP152, CEP164, CEP170B, CEP350, CEP41, CEP68, CES4A, CFAP221, CFAP263, CFAP46, CFAP96, CGGBP1, CGREF1, CHD4, CHDH, CHGA, CHGB, CHI3L1, CHI3L2, CHML, CHORDC1, CHP1, CHRM2, CHRM4, CHRNB2, CHST1, CHST10, CHST13, CHST15, CHST3, CHSY1, CIITA, CIRBP, CKM, CKMT1A, CKMT1B, CKS2, CLASP2, CLCN4, CLDN11, CLDN16, CLDN4, CLDN5, CLEC11A, CLEC18B, CLEC2B, CLEC2L, CLEC4E, CLEC5A, CLIC1, CLK1, CLK4, CLMN, CLSTN1, CLSTN2, CLTC, CLU, CMAS, CMSS1, CMTM5, CMTM7, CMTR1, CNOT4, CNTN6, CNTNAP1, CNTNAP5, COG1, COL16A1, COL19A1, COL23A1, COL25A1, COL5A3, COL9A1, COL9A2, COLGALT1, COLGALT2, COMMD2, COMMD6, COMP, COMT, COPE, COPG1, COPS4, COPS7A, COPS9, COQ10A, COQ6, CORO2B, CORO6, CORT, COX17, COX18, COX20, CP, CPLX1, CPNE6, CPVL, CRABP1, CRB1, CREB3L1, CREBRF, CRH, CRIPT, CRY2, CRYAB, CRYBA1, CRYBB1, CRYBB2, CRYM, CSF1, CSF1R, CSF2RB, CSF3, CSF3R, CSPG5, CSRP1, CSRP2, CSTA, CSTB, CTCF, CTNNA2, CTSH, CTSS, CTSZ, CTXN1, CWF19L2, CXCL14, CXCL8, CXCR1, CXCR2, CXCR4, CYB561D2, CYB5R1, CYBA, CYP26A1, CYP26B1, CYP4B1, CYSTM1, CYTIP, D2HGDH, DAAM1, DACH1, DAPP1, DCAF16, DCAF8, DCLK1, DCTN2, DCTN5, DCTPP1, DCX, DDIT4, DDIT4L, DDX17, DDX24, DDX25, DDX42, DEDD2, DENND2B, DENND4A, DENND6B, DEPP1, DGCR8, DGKI, DGKZ, DHCR24, DHDDS, DHRS11, DHRS3, DHRS7C, DHX35, DIO3, DIRAS1, DIRAS2, DIRAS3, DLD, DLK2, DLL1, DLL4, DMAC1, DNAAF9, DNAH11, DNAH2, DNAH3, DNAJB1, DNAJB4, DNAJC10, DNAJC2, DNAJC5G, DNAL4, DNASE2, DNM1L, DNPH1, DOCK2, DOCK6, DOCK8, DOK1, DOP1B, DPP6, DPP9, DRC11, DSG2, DSG3, DTD1, DTNA, DTX3, DUSP1, DUSP4, DYNC1I1, DYNC2LI1, DYNLL1, E2F4, EBI3, EDEM1, EDN1, EDNRB, EEF1A1, EFEMP2, EFHD1, EFNA4, EFR3B, EGFR, EGLN1, EGLN3, EGR1, EHD2, EIF1AY, EIF2B3, EIF3C, EIF3CL, EIF3K, EIF5, ELK1, ELK4, ELOVL6, EMILIN1, EML4, EMP1, EMP2, ENAH, ENDOV, ENO2, ENOSF1, ENPP4, ENSA, ENTPD1, ENTPD3, EPCAM, EPCIP, EPHA10, EPHA5, EPHX1, EPHX2, EPM2A, EPS15, ERAP2, ERBIN, ERC2, ERCC3, ERFE, ERGIC3, ESRRG, ESYT1, ETFDH, ETNPPL, ETV5, EVC2, EVI2B, EXD2, EXOC3L4, EXOC7, EXOG, EXTL1, EYA3, EZR, F2RL1, F7, FABP6, FABP7, FAHD2B, FAIM2, FAM107A, FAM111A, FAM131A, FAM133B, FAM135B, FAM163B, FAM167B, FAM171A2, FAM174B, FAM177B, FAM181A, FAM181B, FAM193B, FAM204A, FAM234B, FAM43A, FAM86B1, FAM89A, FAM91A1, FARSA, FARSB, FASN, FAU, FAXC, FBLN1, FBLN7, FBN3, FBXL18, FBXL19, FBXL7, FBXO2, FBXO30, FBXO32, FBXO36, FBXO9, FCGBP, FCGR2A, FCGR2C, FCGR3A, FCGR3B, FCHO2, FCRLA, FDPS, FEM1C, FER1L6, FERMT2, FEZF1, FGF12, FGF17, FGFR1OP2, FGFR3, FGFRL1, FGR, FHIP1A, FHIP1B, FHL2, FIBCD1, FIBP, FILIP1, FJX1, FKBP10, FKBP11, FKBP5, FKBP9, FKRP, FLCN, FLRT2, FLT1, FMNL2, FN3K, FNDC11, FNDC4, FNIP2, FOS, FOSL1, FOSL2, FOXD1, FOXF1, FOXJ1, FOXP1, FOXRED1, FPGS, FPR1, FRAT2, FREM3, FRMPD2, FRS3, FRY, FSTL3, FSTL4, FSTL5, FTCDNL1, FTL, FXR1, FYB1, FZD2, FZD7, G0S2, G3BP1, G3BP2, GAB1, GAB3, GABARAPL1, GABBR1, GABRG3, GABRR2, GAD2, GADD45A, GADD45B, GADD45G, GALNT11, GALNT15, GALNT17, GALR1, GALT, GAP43, GAPT, GAREM2, GARIN5A, GARNL3, GATA2, GATM, GBA1, GBP2, GCNA, GCNT4, GDAP1, GDPGP1, GEM, GFAP, GFM1, GFOD1, GGT7, GIMAP2, GIMAP4, GJA1, GJA4, GJB6, GJD2, GKAP1, GLI1, GLI2, GLIS3, GLRA3, GLT1D1, GLTPD2, GLUL, GMNN, GMPR, GNG4, GNLY, GNPTAB, GOLGA3, GOLGA7B, GOLGA8A, GOLGA8B, GOLGA8S, GOLIM4, GOLT1A, GOT1, GPAA1, GPATCH4, GPC1, GPC6, GPCPD1, GPD1, GPHN, GPLD1, GPR146, GPR149, GPR158, GPR171, GPR183, GPR22, GPR4, GPR61, GPRASP1, GPRIN2, GPT2, GPX1, GRAMD1B, GRAMD1C, GRAMD2B, GRAMD4, GRB14, GRIA2, GRID1, GRIK2, GRIK4, GRIN1, GRIN2A, GRIN2B, GRIN3A, GRIPAP1, GRM3, GRM5, GRM8, GRTP1, GSAP, GSDMB, GSDMD, GSPT1, GSS, GSTA4, GSTK1, GSTM2, GSTM3, GSTP1, GSTT2B, GSTZ1, GSX1, GTF3C6, GYS2, H1-2, H2AC6, H2AZ1, H4C14, H4C3, HABP4, HAGH, HAMP, HAND1, HAND2, HAPLN1, HCLS1, HDAC1, HDAC6, HEBP2, HECA, HECW1, HEPH, HERC2, HERC4, HERPUD1, HERPUD2, HES1, HES4, HEXIM1, HEYL, HGH1, HGSNAT, HIBCH, HIC1, HIF1A, HIF3A, HIGD2A, HILPDA, HINT2, HIPK4, HIVEP3, HK2, HLA-A, HLA-B, HLA-C, HLA-DMB, HLA-DPA1, HLA-DPB1, HLA-DQA1, HLA-DRA, HLA-DRB1, HLA-DRB5, HLA-E, HMBOX1, HMCN2, HMGB2, HMGCR, HMGCS1, HMGN1, HMGN2, HMGN5, HMOX1, HNRNPA1, HNRNPA1L3, HNRNPF, HNRNPH1, HOXA10, HOXA11, HOXA7, HOXC10, HOXC13, HOXC4, HOXD10, HOXD11, HOXD9, HP, HP1BP3, HPCA, HPCAL1, HPGDS, HPR, HR, HS3ST3B1, HSBP1L1, HSD11B2, HSD17B14, HSD17B7, HSP90AA1, HSPA1A, HSPA1B, HSPA2, HSPA6, HSPB1, HSPB8, HSPD1, HSPE1, HSPH1, HTD2, HTR2C, HTR4, HTR6, HTT, HVCN1, ICA1, ICA1L, ICAM1, ID1, ID3, ID4, IDH2, IDH3G, IDI1, IER2, IFI27L1, IFI6, IFITM1, IFITM2, IFITM3, IFNGR1, IFRD1, IFT27, IFT52, IFT54, IGF1R, IGFBP5, IKBKG, IKZF1, IL13RA1, IL15RA, IL17RB, IL17RC, IL17REL, IL18, IL18R1, IL1R1, IL1R2, IL2RG, IL32, IL9, IMMT, INAFM2, INF2, ING1, INHBB, INPP5B, INPP5D, INPP5J, INPPL1, INTS6, INTU, IP6K2, IP6K3, IQCC, IQCK, IQGAP3, IQSEC3, IRAG1, IRAK3, IRF1, IRF2BPL, IRF3, IRF7, IRF8, IRGQ, IRS2, ITFG1, ITGA1, ITGA10, ITGA5, ITGA6, ITGAM, ITGAV, ITGAX, ITGB2, ITGB4, ITGB8, ITPA, ITPKB, ITPR2, ITPRIP, JADE2, JAM2, JDP2, JMJD6, JOSD2, JTB, JUNB, KANK2, KAT2B, KATNB1, KAZN, KCNA2, KCNB1, KCNE3, KCNE4, KCNF1, KCNH1, KCNH7, KCNIP3, KCNIP4, KCNJ10, KCNJ13, KCNJ15, KCNJ2, KCNJ6, KCNJ9, KCNK1, KCNK3, KCNK4, KCNQ2, KCNQ5, KCNS2, KCNV1, KCP, KCTD15, KDM3A, KIAA0319, KIAA0319L, KIAA1217, KIDINS220, KIF12, KIF1B, KIF21A, KIF21B, KIF3C, KLF15, KLF3, KLF6, KLF9, KLHL2, KLHL24, KLHL35, KLHL6, KLK7, KLKB1, KMT2E, KNCN, KNOP1, KRABD3, KRI1, KRR1, KRT10, KRT31, KRT5, KRT7, KRT83, KTN1, KYAT3, L1CAM, LAIR1, LAMB1, LAMB2, LAMP5, LANCL2, LAPTM4B, LAPTM5, LARP1, LARP7, LAT2, LBP, LBX2, LCLAT1, LCN10, LCN6, LCNL1, LCP1, LEF1, LENG8, LETMD1, LFNG, LGALS9, LGI2, LHX1, LIFR, LILRA2, LILRA5, LIN7C, LMAN2L, LMF1, LMTK2, LNP1, LNPK, LONRF3, LOXHD1, LPA, LPL, LRFN2, LRG1, LRIF1, LRIG1, LRMDA, LRP4, LRP8, LRPPRC, LRRC24, LRRC28, LRRC32, LRRC37A3, LRRC4, LRRC49, LRRC4C, LRRC73, LRSAM1, LRTM2, LSM10, LSM14A, LSP1, LTBP3, LUC7L2, LUZP2, LYNX1, LYPLAL1, LYRM9, LYVE1, LYZ, LZTR1, MAEA, MAF, MAF1, MAFF, MAGED1, MAGED2, MAGED4B, MAMSTR, MAN1B1, MANF, MANSC1, MAP1B, MAP1LC3A, MAP1LC3B2, MAP2K3, MAP3K20, MAP3K7, MAP3K9, MAPK1, MAPK8IP3, MAPKAPK5, MAPRE3, MAS1, MAST3, MAT2A, MATCAP1, MBNL1, MBNL2, MBP, MCF2L, MCHR1, MCHR2, MCL1, MCMBP, MCRIP2, MDGA1, MDH1, ME3, MECOM, MECR, MED13L, MED14, MED21, MED29, MEPCE, MERTK, METRN, MEX3C, MFHAS1, MFN1, MFNG, MFSD6, MGAT3, MGP, MICA, MICAL2, MICAL3, MICALL2, MID1IP1, MIDN, MIEN1, MIGA1, MKNK2, MLH1, MLLT3, MLX, MMD2, MMEL1, MMRN1, MNX1, MOAP1, MOB1B, MOB2, MOV10, MPPED2, MPST, MPZL2, MRAS, MRGPRF, MRPL21, MRPL34, MRPL55, MRPS23, MRPS25, MRPS5, MRPS6, MRTO4, MS4A14, MS4A4A, MS4A6A, MS4A7, MSI1, MSI2, MSLN, MSMO1, MSR1, MSX1, MT1A, MT1E, MT1F, MT1G, MT1H, MT1M, MT1X, MT2A, MT3, MTBP, MTCH1, MTG2, MTHFD2, MTLN, MTMR1, MTMR10, MTR, MTX2, MVK, MXD1, MYADM, MYBPC1, MYBPH, MYCBPAP, MYEF2, MYL5, MYLK2, MYO10, MYO16, MYOT, MYT1L, NAA15, NAA16, NAA40, NADK2, NAP1L2, NAP1L5, NAPB, NASP, NAV2, NBEA, NBPF10, NBPF12, NBPF14, NBPF15, NBPF8, NCALD, NCBP2, NCF4, NCOA7, NDRG1, NDRG4, NDST1, NDUFS4, NDUFV1, NECAB3, NECTIN2, NEFH, NEFL, NEFM, NEGR1, NEK10, NEK2, NELFA, NELL1, NELL2, NETO2, NEUROD1, NEUROD6, NF1, NFATC1, NFATC2, NFATC2IP, NFATC4, NFE2L2, NFKB2, NFKBIA, NFKBIZ, NFYB, NGFR, NHERF1, NIM1K, NINJ1, NIPAL3, NIPBL, NIPSNAP1, NIPSNAP2, NIT1, NKAIN2, NKX6-1, NLGN4X, NLRC5, NME1, NMRAL1, NMU, NNAT, NOA1, NOL10, NOL6, NOL8, NOL9, NOP2, NOP53, NOS1, NOS3, NOVA1, NOX5, NOXA1, NPC1L1, NPEPL1, NPFFR2, NPIPB11, NPIPB4, NPIPB6, NPTN, NPTX1, NPTXR, NPW, NPY, NR2C1, NRBP2, NRCAM, NREP, NRIP3, NRN1, NRSN2, NRXN1, NSD3, NSF, NSUN2, NTM, NTPCR, NUAK1, NUDCD2, NUDT16L1, NUDT18, NUDT5, NUDT9, NUFIP2, NUMBL, NUP210, NUP210L, NUP214, NUPR1, NUTM2A, NWD1, NXPH1, NXPH2, NXPH4, NYAP2, OCA2, OCIAD1, OCLN, OGFOD3, OGFRL1, OGT, OLFM2, OLFM3, OPA1, OPHN1, OPRL1, OR10AC1, OR14I1, OR1F1, OR2T8, OR2W3, OR7A5, OR7C1, ORMDL1, OSBPL10, OSGEP, OSMR, OSR1, OST4, OTOA, OTOS, OTP, OTUD1, OTUD4, OVOL2, OXCT1, OXGR1, P2RX7, P4HA1, P4HA2, P4HTM, PAAF1, PABPC1, PABPN1, PACS2, PAIP1, PAK1, PAPOLA, PAQR6, PARD3, PARN, PARP9, PARVG, PAX1, PCBD1, PCDH17, PCDHAC2, PCDHGB6, PCDHGC5, PCGF5, PCID2, PCK1, PCMT1, PCMTD1, PCMTD2, PCOLCE, PCP4, PCP4L1, PCSK1, PCSK2, PCYOX1L, PCYT2, PDCD11, PDCD4, PDE2A, PDE3B, PDGFRB, PDGFRL, PDK2, PDK4, PDLIM2, PDLIM5, PDPK1, PDZD7, PECAM1, PELI1, PER1, PFDN5, PFKFB1, PFN2, PGAM1, PGGT1B, PGPEP1L, PHACTR1, PHF10, PHF21B, PHGDH, PHYHD1, PIAS2, PID1, PIEZO1, PIGC, PIGG, PIGQ, PIGS, PIGZ, PIK3R5, PILRB, PITX1, PITX2, PIWIL1, PKD1, PKIB, PKLR, PKN2, PKN3, PLA1A, PLA2G4C, PLAAT3, PLAC8, PLAGL2, PLBD1, PLCB1, PLCB3, PLCG2, PLCXD2, PLEKHA7, PLEKHB1, PLEKHF1, PLEKHG1, PLEKHH3, PLEKHO2, PLIN1, PLIN2, PLIN4, PLIN5, PLK5, PLOD1, PLOD2, PLOD3, PLP1, PLPPR4, PLSCR4, PLTP, PMM1, PMPCB, PNCK, PNISR, PNMA3, PNMA8C, PNN, PNOC, PNPLA3, PNPLA5, PNPT1, PNRC1, PNRC2, POGLUT1, POLL, POLM, POLR2J, POLR2J2, POLR2J3, POLR3A, POLR3GL, POMGNT1, PON2, POU2AF3, POU3F2, POU3F3, POU4F1, POU4F2, PPARA, PPBP, PPEF1, PPFIA1, PPIE, PPIP5K2, PPM1E, PPM1K, PPME1, PPP1R14A, PPP1R15B, PPP1R17, PPP1R1B, PPP1R9A, PPP2R1B, PPP2R2B, PPP2R2C, PPP2R5C, PPP4R2, PRCP, PRDX6, PRELID3B, PRELP, PREPL, PRKCB, PRKCE, PRKCG, PRKD1, PRKD3, PRKRIP1, PRKX, PRLHR, PRMT6, PRMT8, PRODH, PROK2, PROKR2, PRP4K, PRRG4, PRSS12, PSD2, PSMA5, PSMB2, PSMD13, PSME2, PSME4, PSMG1, PSPC1, PTCH1, PTER, PTGDS, PTGES2, PTGES3L, PTK2, PTMA, PTN, PTPN13, PTPN3, PTPN6, PTPRC, PTPRG, PTPRK, PTPRN, PTPRN2, PTPRR, PTPRS, PTPRZ1, PTS, PWWP2A, PXDC1, PXN, QRFPR, QTRT1, R3HDM2, RAB10, RAB20, RAB30, RAB34, RAB36, RAB3A, RAB3B, RAB3C, RAB40A, RAB40C, RAB6A, RAF1, RAMP1, RANBP17, RANBP3L, RAP1GAP, RAPGEF5, RASA4, RASA4B, RASD1, RASGRP1, RASL10A, RASL12, RASSF4, RASSF5, RB1, RBBP5, RBFA, RBFOX2, RBM17, RBM28, RBM3, RBM38, RBM4, RBM48, RBM6, RBMX, RCC1, RCN1, RCN2, RCOR2, RDH13, RELA, RELL2, REPS1, RER1, REX1BD, REXO4, RFC3, RFTN2, RFX4, RGCC, RGL2, RGPD5, RGR, RGS1, RGS11, RGS18, RGS2, RGS4, RGS5, RGS7BP, RHBDF2, RHOB, RHOBTB3, RHOD, RHOJ, RHOT2, RIC3, RIDA, RIMS1, RIMS3, RIN2, RIPK4, RIT2, RMI2, RMND5A, RMND5B, RNASE2, RNASE6, RNASET2, RND3, RNF103, RNF113A, RNF130, RNF141, RNF170, RNF19A, RNF207, RNF212, RNF217, RNF44, RNPC3, ROBO2, ROCK1, ROGDI, ROM1, RORB, RPAIN, RPF1, RPH3A, RPL10, RPL11, RPL12, RPL13A, RPL14, RPL18, RPL18A, RPL21, RPL22, RPL23, RPL24, RPL26, RPL27, RPL27A, RPL28, RPL30, RPL31, RPL32, RPL34, RPL35, RPL35A, RPL36, RPL36A, RPL37, RPL38, RPL4, RPL41, RPL6, RPL7, RPL7A, RPL7L1, RPL9, RPLP0, RPLP1, RPS12, RPS14, RPS15A, RPS16, RPS18, RPS19, RPS19BP1, RPS2, RPS21, RPS23, RPS24, RPS25, RPS27A, RPS27L, RPS28, RPS29, RPS3, RPS3A, RPS4X, RPS5, RPS6, RPS6KB2, RPS6KL1, RPS7, RPS8, RSBN1L, RSRP1, RTCA, RTF1, RTL6, RTN1, RTN4, RTP1, RUFY2, RUNX3, RUSC2, RXRB, RYR3, S100A11, S100A12, S100A4, S100A6, S100A8, S100A9, S1PR1, SACK1H, SAFB2, SAMD1, SAMD10, SAMD11, SAMHD1, SAMM50, SASH3, SASS6, SAT1, SCD, SCG2, SCG5, SCIMP, SCIN, SCLT1, SCN2A, SCN2B, SCN3B, SCPEP1, SCRIB, SCRN2, SCYL1, SDC3, SDCBP, SDCCAG8, SDHAF2, SDHAF4, SDHC, SDK2, SEC14L1, SEC14L5, SEC61A1, SEC61A2, SELENBP1, SELENOI, SELENOM, SELENOP, SELL, SEM1, SEMA3C, SEMA3E, SEMA3F, SEMA5A, SEMA5B, SEMA7A, SERF2, SERINC3, SERINC5, SERP1, SERPINA1, SERPINA5, SERPINB9, SERPINE2, SERPINH1, SESN1, SESN3, SEZ6L2, SFMBT2, SFT2D1, SFT2D2, SFXN5, SGIP1, SGK1, SGO1, SH3BGRL3, SH3BP5, SH3GLB2, SH3RF1, SHMT2, SHOX2, SIDT1, SIDT2, SIGIRR, SIGLEC14, SIGLEC8, SIGLEC9, SIPA1, SIRAL2, SIRPB2, SIRT7, SIX1, SIX5, SIX6, SKIC2, SKIC8, SKIL, SLC11A1, SLC12A5, SLC14A1, SLC15A2, SLC15A3, SLC16A14, SLC16A9, SLC1A3, SLC1A5, SLC1A6, SLC20A1, SLC22A17, SLC22A6, SLC23A3, SLC24A2, SLC25A1, SLC25A13, SLC25A18, SLC25A20, SLC25A26, SLC25A3, SLC25A36, SLC25A39, SLC25A44, SLC25A45, SLC25A48, SLC25A5, SLC27A4, SLC29A2, SLC29A4, SLC2A1, SLC2A5, SLC30A1, SLC30A3, SLC30A9, SLC32A1, SLC35F1, SLC35F6, SLC35H1, SLC38A10, SLC38A2, SLC39A10, SLC39A11, SLC39A12, SLC44A3, SLC45A1, SLC4A11, SLC52A3, SLC5A3, SLC60A1, SLC68A1, SLC6A1, SLC6A12, SLC6A17, SLC7A11, SLC7A2, SLC7A4, SLC7A7, SLC7A8, SLC9A6, SLC9A8, SLCO2B1, SLCO4A1, SLFN11, SLIT1, SLIT3, SLITRK1, SLITRK2, SLN, SMAD4, SMAD5, SMAD6, SMARCA4, SMIM10L2A, SMIM12, SMIM17, SMIM43, SMIM45, SMIM7, SMNDC1, SMO, SMPD3, SMPD4, SMTN, SMURF2, SMYD2, SNAI1, SNAP25, SNAP91, SNCA, SNCG, SNPH, SNX20, SNX3, SNX31, SNX9, SOAT1, SOCS3, SOCS7, SON, SORCS2, SORL1, SORT1, SOWAHB, SOX15, SOX2, SOX9, SPACDR, SPARC, SPART, SPATA20, SPATA2L, SPATA31H1, SPCS1, SPDYE11, SPDYE12, SPDYE3, SPG21, SPG7, SPHKAP, SPOCK2, SPON2, SPP1, SPPL2B, SPR, SPRED3, SPRING1, SPRN, SPRY1, SPTAN1, SPTLC3, SPTSSA, SQLE, SRARP, SRCIN1, SREBF2, SREK1, SREK1IP1, SRGAP2B, SRGAP2C, SRGAP3, SRGN, SRRM2, SRRT, SRSF2, SRSF3, SRSF5, SRSF7, SSB, SSBP4, SSR1, SST, ST13, ST6GAL2, ST8SIA2, STAB1, STAC2, STAG3, STARD7, STEAP4, STEEP1, STIP1, STK17B, STK38, STMN2, STMN3, STOM, STOML1, STON2, STRADA, STRIP1, STRIP2, STX11, STX16, STX1A, STX3, STXBP1, STXBP5L, SUCLA2, SUGP2, SUGT1, SULT1B1, SUMF2, SUPT20H, SUSD4, SV2B, SVOP, SVOPL, SYF2, SYK, SYN2, SYNPO2, SYP, SYS1, SYT1, SYT11, SYT12, SYT2, SYT4, SYT5, SYT7, SYTL4, TAB1, TAC1, TAF3, TAF4, TAF9B, TAFA2, TANGO6, TAOK3, TARBP1, TASP1, TBC1D3E, TBC1D9, TBX15, TBX3, TBX5, TCAP, TCEAL4, TCEAL5, TCEAL7, TCEAL9, TCF7L1, TCF7L2, TCTA, TDRD3, TDRD5, TDRD9, TECPR1, TECTA, TES, TESPA1, TFAP2C, TFCP2, TFEC, TFRC, TGFB3, TGM2, TGM3, THAP7, THEMIS, THNSL2, THOC2, THOC7, THPO, THRB, THSD1, THUMPD2, TIAL1, TIMP3, TINAGL1, TJP2, TKFC, TLDC2, TLE3, TLL1, TLR1, TLR10, TLR2, TLR3, TLR4, TLR5, TLR6, TLR7, TLR8, TM6SF1, TM7SF2, TMBIM6, TMED4, TMEM106C, TMEM120B, TMEM129, TMEM134, TMEM141, TMEM14C, TMEM151A, TMEM156, TMEM160, TMEM17, TMEM175, TMEM176A, TMEM176B, TMEM200A, TMEM201, TMEM220, TMEM222, TMEM243, TMEM245, TMEM38A, TMEM47, TMEM52B, TMEM59L, TMEM80, TMEM81, TMEM8B, TMIGD3, TMPRSS5, TMSB15B, TMT1A, TMT1B, TMUB2, TMX4, TNFAIP8, TNFRSF10A, TNFRSF10D, TNFRSF11B, TNFRSF12A, TNFRSF18, TNFRSF1A, TNFRSF1B, TNFRSF21, TNFSF13B, TNIK, TNIP3, TOB1, TOB2, TOM1L2, TOPORS, TOX4, TP53BP1, TP53I3, TPBG, TPBGL, TPCN2, TPD52L1, TPH1, TPH2, TPM2, TPPP, TPSAB1, TPT1, TRABD2A, TRIB2, TRIM34, TRIM36, TRIM45, TRIM47, TRIM5, TRIM56, TRIM66, TRIM8, TRIM9, TRIP10, TRPC1, TRPC5, TRPT1, TSC1, TSC2, TSC22D1, TSC22D3, TSHZ1, TSLIG2, TSLIG3C, TSPO, TSPOAP1, TSPYL4, TSR2, TTC19, TTC21A, TTLL3, TTLL7, TTR, TTYH1, TTYH3, TUBA1A, TUBA1B, TUBA4A, TUBAL3, TUBB, TUBB2A, TUBB2B, TUBB3, TUBG1, TUBG2, TUBGCP2, TUBGCP5, TUSC2, TVP23A, TXNDC11, TXNIP, TYROBP, TYRP1, U2AF1L4, UBE2QL1, UBE3C, UBE4A, UBN1, UBR5, UBXN11, UBXN6, UCHL1, UHRF1, ULK3, UNC119, UNC45A, UNC5D, USF2, USP11, USP21, USP47, USP5, USP53, VAMP2, VARS2, VASH1, VASN, VCAN, VDAC1, VEGFA, VENTX, VEZT, VIM, VKORC1, VMP1, VNN2, VPS33B, VPS53, VSIG4, VSIR, VWA5B2, VWA7, VWC2, WAC, WAS, WASHC1, WASHC2C, WDR11, WDR13, WDR37, WDR45, WDR46, WDR82, WFIKKN2, WFS1, WIF1, WNK2, WNT1, WSB1, WSCD2, WWTR1, XKR4, XPO1, YAP1, YBX3, YIF1A, YIPF4, YOD1, YPEL3, YPEL5, YWHAZ, YY1, ZBTB1, ZBTB2, ZBTB20, ZBTB34, ZBTB38, ZBTB44, ZC3H12A, ZCCHC12, ZCCHC17, ZCCHC8, ZDHHC11B, ZDHHC8, ZFP36, ZFP36L1, ZFP36L2, ZFR, ZFX, ZHX1, ZHX3, ZIC2, ZIC5, ZKSCAN1, ZMYND8, ZNF121, ZNF200, ZNF217, ZNF226, ZNF236, ZNF24, ZNF26, ZNF281, ZNF322, ZNF334, ZNF449, ZNF500, ZNF511, ZNF516, ZNF532, ZNF536, ZNF554, ZNF587, ZNF662, ZNF707, ZNF814, ZNF860, ZNRF3, ZSCAN1
Column: DataSheet2.XLSX-57-CEBPD
Caption: Click here for additional data file

Paper: PMC8554124 (part 13 of 20)
